Paper: PMC6345698 (part 1 of 2)
Gene lists read by software from the paper's tables and supplementary files (Rummagene). Names were converted to human gene symbols, whatever the organism studied; row order is not kept.

Column: Table_11.XLSX-Arkusz1-Genes_found_in_Ring_et_al_2015
Caption: these genes, 14 have shown dysregulation similarly to Ring et al. (2015) (Supplementary Table **S11**)  List of genes similarly dysregulated in Ring et al. publication (Ring et al., 2015)  Click here for additional data file
Genes (13): BDNF, ANXA2, CDKN1A, GADD45B, CALCRL, IFI44L, TGFBI, ZFP57, STING1, ANK1, TMEM132C, VLDLR, ANKRD7

Column: Table_4.XLSX-Proteomic_data_analysis-Unnamed_15
Caption: analysis to validate dysregulated transcripts at the protein level (Figure 3 and Supplementary Table **S4**)  Data from proteomic analysis  Click here for additional data file
Genes (201): YWHAG, RPS24, OTOGL, XDH, SYNCRIP, PGAM1, SFPQ, YWHAZ, RPS12, RPS3, PFN1, HNRNPC, PSMC4, CNTNAP3B, CCT7, RBBP4, ELOB, PTGES3, RPL10, H3C3, CCT8, RPS18, MIF, TRIM28, IGF2BP1, CNDP2, MARCKSL1, XRCC5, MYH9, HNRNPAB, RCC2, H3C15, RPS20, RPS13, PARP1, AARS1, ENO1, PTBP1, FKBP3, PCNA, PSMC3, RAN, TMPO, NUCLEOLIN, PAFAH1B3, MCM7, PSIP1, RPS6, CCT3, HNRNPH1, SRSF1, RPL4, HSD17B4, TXN, RPL8, TALDO1, DPYSL2, RPS5, PSMA2, RPL34, MDH2, NONO, CLTC, NPM1, RPS23, TP53, IGF2BP3, XRCC6, SRP14, RPL5, SEPHS1, FUBP1, HSPD1, FKBP4, LMNB1, HSP90AB1, HINT1, FLNA, ALYREF, CCT4, SLC25A5, RPLP1, PPP2R1A, YWHAQ, RPL18A, SNRPD3, PSMD3, HYOU1, TCP1, PSMD11, NASP, RPL21, CAP1, RPL10A, RPL13, FUS, RPL29, ACTA1, MYH10, UGP2, PIWIL2, CLIC1, H2AC6, JPT1, DDX17, MYL6, PHB2, EEF1G, RPL28, RPS4X, LIN28A, RPS11, PSAT1, PSMB7, PCBP1, RPL15, RPS19, C1QBP, SSB, MEIOB, GDI2, HNRNPL, CSE1L, COPZ1, KPNA2, H1-4, TRIM69, EEF2, PAICS, RPS17, RPL31, DHX15, DHX9, H2BC17, PSMD12, NUDT5, PSMA6, ACTG1, RPL19, TARS1, CCT6A, RPS3A, ACTN1, CANX, CTSC, RPL18, VDAC1, STMN1, GPI, PI15, FSCN1, PA2G4, PHLDA3, PRDX1, SNRPE, YWHAH, TUFM, ZFP30, RPS14, PSMB1, RACK1, LDHB, RPN1, RPL6, PSMD2, RPL30, CNN3, EIF5, LRPPRC, RPL14, H1-3, APRT, DDX21, RPS8, PIK3R1, RPL23, SSBP1, ZNF728, DBN1, RPL38, KHSRP, EIF4A1, SERPINH1, ILF3, H1-5, KPNB1, EEF1D, MCM4, DPYSL3, PGD, ACTN4, PDIA6, L1TD1, SRSF7, RPL12, P4HB, ILF2, RPS7, SSRP1, RPS9, RIPOR2

Column: Table_10.XLSX-1-List_of_genes_-_other_publications
Caption: are shared with iPS-derived or ES-derived NSCs and/or neurons (Figures 7A–D and Supplementary Table **S10**)  Lists of genes used for and generated from the meta-analysis of differences in genes expression. Genes overlapping between lists, and the genes reported in more than one of the 9 studies included in the meta-analysis, were identified using MS Excel formulas and are shown in properly entitled columns  Click here for additional data file
Genes (515): GAP43, PRKCZ, IL2RB, LYPD6B, MAP1LC3C, BAMBI, TFE3, SPOCK1, MAGEA1, LRATD2, JPH4, FZD4, S100A4, TAGLN3, RIPOR2, TWIST1, PCDHA5, ANK1, OTUD5, NIPAL3, HAS2, TCL1B, UBE2N, DUSP15, EPHA7, TFPI, MN1, COMT, DUSP3, TCEAL7, TP53I11, ECEL1, INSIG1, POFUT1, MCTS2, TNS2, SFT2D3, JADE1, THBS1, BTF3, CCDC177, ME1, AMPD3, CITED2, SERPINE2, S100A10, PHF20, NPNT, DSCAM, CST4, RARRES2, NR5A2, LRP1B, KLHL4, PRICKLE1, TFPI2, PDGFA, KLF4, SUCLG2, NR3C1, MORC4, CD93, PRSS8, DACT1, VIM, TNNC1, CNR1, KIF19, TRIM35, THUMPD3, GRPR, ATP1B2, VEGFD, TSPYL2, IGF2, IGDCC3, CLEC2A, TIMM17B, HOXB2, SOX30, CST2, CD82, CHRDL1, RNASE1, ESAM, SNCG, TMEM132C, DRC11, RPS6KA3, STAT1, CCKBR, ATP11A, ZNF717, PRDX2, ANXA1, GCNT1, MAB21L2, LRRN3, EPHA4, PDE4B, DYNLT3, CYYR1, IMPDH1, SCUBE3, ATF7, LAMC3, HIF3A, GALT, ID4, ATM, PITX1, LYN, RWDD2B, ANXA2, MAGEA4, DENND2D, BBS9, SH3BGR, WWTR1, H1-1, LEF1, TMEM200B, LMO2, NFE2L3, ACSL4, ADM, YWHAE, NFKB2, KNDC1, SLC7A14, EMP1, IFI44L, HGSNAT, PCDHGC4, H3C7, ANGPT2, PHLDB2, RAB20, NEK9, STAC, PFKFB3, CSH1, MAGEA6, PCDHGA10, COMMD7, SLC7A1, TBX3, VWA1, GATA4, TBX1, CLCNKB, TYW3, DPYSL5, C1RL, COLEC12, TSPYL5, C5, CASP8, SRRM4, PAX8, MYH14, SLC35A2, DEPDC1, CSAG1, ACBD7, GIPR, OTX1, ALPK2, PIMREG, PRDX6, GREB1L, SH3BP4, PLVAP, ID2, PLXDC1, HENMT1, MAP2, CAPN2, EGFLAM, PM20D2, SEMA6D, PAX6, CRIP2, NAALADL1, CASP3, PDRG1, AXL, MDGA2, LTBP2, TFF1, ANKRD7, CFLAR, PQBP1, ZNF16, DDR2, HAPLN1, PROS1, DAG1, ACACA, HM13, MED12L, WNT8B, ANGPTL4, BDNF, ZNF136, PCDHGA2, RBBP5, FGF2, PUDP, TAFA5, CDH6, MAGEA8, STRA6, PRSS21, DLK1, EFEMP2, CD70, FAM184A, ADGRG6, MAEA, ACE2, CYTL1, TPM1, S100A11, PCDHGB5, NEDD9, CNTNAP2, AJUBA, ELF3, ZNF562, PCDHGA3, GLT1D1, LRRC61, MME, CCM2L, HCK, CALCR, HAND1, AGGF1, JCAD, ST3GAL1, TGFBI, RPL39L, RAX, HLA-C, KCND1, TNFRSF8, SDK2, ITGA11, KCNJ5, C7, TBR1, OLFM1, PCDH10, GNA12, SH2D3C, ALPP, KIF3B, GAMT, DDX60, ZNF619, LGALS3BP, IFI16, FBN2, RLN2, PTPRD, MAN1A1, SOX17, CRYZ, SLC16A10, ACTC1, ZNF22, ZNF503, KCNC3, TTC39C, TIMP2, GCNT4, ASXL1, LRRC4B, PRSS3, LRP10, PSMD5, TNNT2, RNF145, CRABP2, KCNJ3, ZNF208, SERPINF1, ECM1, TNIK, SCML1, TRIM5, PON3, TFAP2A, MYL7, GASK1B, FKBP11, NKX2-5, IL7R, NEIL1, FZD2, TBC1D15, BST2, SKA3, DLX5, CLC, ZFP57, S100A6, ETV4, ALPG, WNT3, LOX, EMC10, RENBP, CCL26, SVEP1, UBE2M, VSNL1, HOXB6, TASOR2, ATP1A2, TM7SF2, PCDH15, B3GNT2, TEK, TESC, PITX2, CALB1, BID, SAT1, FGFBP3, RAN, CFL1, TMC8, DEFB115, MYOZ1, UAP1L1, OGDHL, STMN1, RNF2, ZNF280D, PAQR6, SIX3, DKK1, CALCRL, PLAGL2, PALLD, RGMA, LRFN5, ARHGAP24, IGFBP7, GSTO1, NHLRC1, SCG2, KLF6, IZUMO2, WLS, NIPA1, ATP8B3, WDR72, B4GALT5, MID1IP1, CCR1, ACOT2, FLVCR2, PLK2, ACVRL1, PRSS1, PTH2R, ENC1, FLRT3, SOBP, DNM3, SFRP1, SAMHD1, GJD2, PIM2, ZNF597, CAPN6, MAB21L1, RAB17, ISL1, HSPA2, ZEB2, PLCB2, GDF6, UQCRFS1, RHOB, ZFP42, COL15A1, APOA2, PCDH11X, ANXA3, PCDH11Y, LINGO3, FAF2, SDC2, ADCY8, MMP28, NEBL, TBX15, VLDLR, CNN1, TMSB15A, MTERF3, CYP1B1, GPC3, NDRG4, DACH1, LEFTY2, PROM2, LIX1, BNC2, CSRP1, TBX18, GSTM2, PCDHB13, COCH, GADD45B, HMGB3, TRIM38, CASP9, SHTN1, BOC, PCDHGB7, ARID5B, CAT, ARSL, KHDRBS3, GPR37, LRIG3, CCDC125, CDKN1A, COL5A1, WSCD1, SCUBE1, SLC7A5, CASP7, TGFB1, SGK1, NR2F2, LOXL1, DMD, SPIDR, PDGFRA, CNRIP1, CDKN2B, ABCA1, CDH11, TRIM22, AFAP1L1, AIF1, LYNX1, FRZB, LRRTM1, TPX2, JUN, KCP, LHX2, TM9SF4, HLA-DQB1, FZD5, SPATA13, COL3A1, ZNF521, SEMA6A, ZNF471, ARRDC4, BICD1, DDR1, COX6B2, CPED1, SPP1, HERC5, LCP1, TARDBP, ID1, HS6ST2, CRLF1, STING1, TXNRD2, FLRT1, TP53I3, COX7A1, PRRT3, RBM11, ICA1L, GRIPAP1, NELL2, SOX5, SFN, RIGI, GPKOW, NPPB, DESI2, SYNJ2BP, ECHDC3, LAYN, EFNA5, GABRG2, FOXC1, PAMR1, ZNF257, RIC1, CTHRC1, BTN3A2, CHSY3, ITGA9, UQCC1, FAR2, PRDX1, SEL1L3, COL5A2, SEMA3E, HAPLN3

Column: Table_10.XLSX-1-Unnamed_1
Genes (231): IDO1, PHB1, BCCIP, RPS7, MALL, PCYOX1, GALR2, SEPTIN5, ETV4, HNRNPDL, EIF2AK4, SLC25A3, CAD, CTSD, IDH3B, CLDN7, AKR1C2, TMEM201, NRIP3, IGF2, AP2A2, HAS3, LEFTY1, MT-CO2, CCL26, CLDN6, L1TD1, CLU, CPT2, SCNN1A, SYNGR1, HSD17B10, FLOT2, SRM, RALA, RNF212, AJAP1, PRKDC, ZFP42, CPT1A, TBX1, SEPTIN6, INTS6, RAB35, CHST9, NNT, PA2G4, PSMD13, SUGT1, CHD4, RAB5A, SOX8, GCGR, ECHS1, TBC1D23, AIFM1, MYH10, MSH2, LRRTM1, CSTF3, TSPYL5, P2RX2, LAMC1, LSM10, YBX3, LHX4, PYGL, ACO2, LMNA, ATP5F1B, ANKLE1, TBC1D16, PSMD2, CD9, SCG5, GABRB3, HENMT1, TMPRSS2, PAPSS1, SMC3, HSPA5, PXYLP1, SLC2A8, GDF3, RFC2, CD19, RESF1, PCK2, GSR, ACAT1, CCM2L, CYP2S1, ETV5, POU5F1, C7orf57, PSMD12, FAM24B, ZNF311, ACTA1, AGRN, HMGCS1, FGF19, AK3, ADAR, ARHGAP1, TOP2B, HPDL, ATP5F1A, HSPA9, CTBP2, NOCT, FERMT1, DPPA3, ACOT4, ALDH7A1, AASS, MYH9, OXCT1, MX2, PPIC, HSD17B4, RPL35, RFC4, ARRB1, HSPB8, MTA1, PDHB, NLRP12, HADH, VCL, H1-2, PCSK9, PLEKHB1, GABBR2, PFKM, GAPDH, CANX, RORB, USP8, FGF13, GSTT1, STAT2, MTHFD1L, UQCRC2, LRAT, DPYSL4, CRYZ, SLC7A3, UTF1, COQ8A, THBS2, FDFT1, GNAI2, MYO6, BCR, LY6H, UQCRC1, FLOT1, PDPN, ORM1, ECEL1, COXFA4, ABHD12B, GPD2, SOX4, HSPD1, HSP90AA1, PYCR2, POLR3K, AP2M1, XPO1, VASH2, CYFIP1, CYB5R3, ZGPAT, XRN2, ADH5, USP31, ZSCAN2, DAP3, ZNF586, COX7A2, HGS, HSP90AB1, TOP2A, ZNF75D, QNG1, GCNT2, POU5F1B, SUSD2, AP2B1, SPRY4, ELAVL1, PHF19, CPSF2, SACM1L, TXLNA, LEFTY2, DLD, HIBADH, CTTN, PRKCA, CHCHD2, DPM1, GAK, ATIC, CLDN14, NDUFS8, ADIPOR1, FH, UCKL1, HSPA2, ZSCAN10, CLTC, CHST13, RPS24, NDUFA9, PKIB, CS, UQCRFS1, MYO19, PAK1IP1, ATP2C1, CBR3, OSR1, OXA1L, VENTX, MSH6, FAM149A, APCDD1L, AAMDC

Column: Table_10.XLSX-1-Unnamed_3
Genes (1612): FST, NTSR1, PXK, KIRREL3, STAT6, HECW1, TNFRSF11B, HIPK4, CD248, RASAL1, ADGRD1, FABP7, RAB3A, ELOVL1, RPS12, DLX3, ACTC1, PRDX6, DUSP16, TRIB1, AP3B2, SHTN1, VAV2, RAB6B, MSC, LRRC55, CORO7, FBXO10, FZD4, GDF6, PRR16, MCF2L, CTTNBP2, NOVA2, DPYSL5, NIPAL4, SYT13, ADORA2A, SOX21, CDH11, VIPR1, SERPINF1, PPP2R5B, LIN28B, AK1, IGDCC3, P4HB, HBEGF, MMP16, ZDHHC5, LRP2BP, TUBB2B, STXBP5L, TRIM67, SSPN, HEY2, OSR2, NPTXR, HSPH1, MAGI3, MYH2, GRIN2C, CSRNP3, ZNF502, SH2D5, GRIA4, SLFN11, GAS2L3, TH, SIRPA, FUT9, ENTREP2, GNAZ, CLEC1A, FBLN1, COL5A1, MMP15, PRKAR2B, IGF1, CACNA1B, EPHA4, OTX1, OLFML2A, TMEM119, AMN1, KIF21A, MTTP, CAND2, COMP, BNIP3, TAC3, LONRF2, CCDC33, RDX, FGFBP1, ERC2, VIM, SOX2, HOXB13, MYT1L, JAKMIP1, TUBB3, COL4A1, CADPS, BMP1, TTC9B, NID2, NEFL, MMP2, ANTXR2, FADS6, DSCAML1, MEIS1, NNMT, ATP1A3, KERA, AFDN, S100A4, WNT6, HBP1, PPP1R3A, HSPA2, HILPDA, RGS7BP, SEMA3D, ADARB2, PCDH18, CILP2, TMEM74B, SNAI2, EHD2, TIGD3, FAM117B, POU6F1, RARS1, RPL29, IQGAP1, KLF4, ROR2, PPP1R14B, RASGRF1, SLC6A7, RPL36, CDS1, LZTS3, DNMT3B, NRXN3, NECAP1, RALGPS1, FUT5, TUBB2A, B4GALNT1, CELF5, PMEPA1, FAXC, MYH3, PDGFB, PPFIA3, IP6K3, ILDR2, FSHR, C1orf21, RTKN, PSMD4, SIX2, RBFOX3, PRMT5, TXNDC5, FCN1, ACBD7, ZNF106, DISP3, GPR85, TRIM9, NFATC4, HOXA10, LINGO1, PHYHD1, NRP2, RPSA, ADCY5, LAMP5, ALDH9A1, FAM241B, SERPINB9, PSD2, SKOR1, SCPEP1, SMPD3, EN1, PLEKHG4B, SUPT6H, SMTNL2, TRPC6, DNAJC6, SLC6A13, ITGA8, IMPA2, TMEM178A, KCNK3, SNAP91, JDP2, ANKRD35, ACHE, WASF1, LIX1, H1-4, CHRNB4, MCM7, KIF3A, FCHO1, PCOLCE, PDIA2, DCLK1, ARHGAP33, TSPAN13, IQSEC3, BHMT, MATN2, CRTAP, KIAA1549L, FAM81A, INHA, PBX3, RASGRP1, LRRC7, PABPC4, MEST, RCN1, DOK5, KLHL23, ARHGAP44, LRRK1, TSKU, SLC10A4, SCN3B, P4HA2, PYGM, VILL, TOX, CCDC80, DOCK3, RASGEF1A, NMRK2, JPH2, GADL1, P2RX3, BLCAP, ACACA, FAS, WIF1, KCNA6, CFH, PCSK1, NKAIN2, NMRAL1, RGS8, RASSF3, H1-5, FOXO1, ADD2, NR1H4, GYG1, POU4F2, CXXC4, RNASE1, TNFSF4, MT1E, MN1, SHISAL1, SPSB4, NEGR1, SYT3, SBK1, DEPP1, LRATD2, PMP22, PRRX2, TLN1, KCTD13, TGFB3, ENG, NRSN1, LIMA1, GLIPR1, HSDL1, SNTB2, KCNJ5, SUMF1, SGSM1, DEPTOR, TMEM170B, MCF2L2, ATP6V0E1, RPP25, ULBP2, KHDC3L, PAPPA2, SOD1, ACADL, CNTN2, GUCA1A, NEK7, LRRTM3, COL27A1, DENND1C, FDCSP, CERCAM, PTPRO, PPP1R16B, ICMT, MDK, PLPP3, ELAVL3, TEF, CASZ1, DMTN, PDYN, TUBB4A, ATCAY, PYDC1, TMEFF2, RUNX1, TNFSF13B, CDH2, SEMA3G, SPNS2, EPHA8, HPX, ANXA3, KLHL14, TRIL, MYCN, RIMS2, ECM2, KBTBD11, MGP, NAPB, NYAP2, MAGEL2, GPX1, FXYD3, OLIG2, GPRIN3, SEC24D, FAM234B, MS4A6A, PITPNC1, BOC, COL21A1, COX6B2, FGL2, ENPP6, KCNIP1, PGM5, SIX4, CDKN2D, IL11, PKDCC, MYT1, ADPRHL1, SNAI1, RASGRP2, TMEM145, PDXP, PPFIA2, TMEM38B, POPDC3, CTSS, NRXN2, ASIC4, NOL4L, KLF7, KIAA0319, ZIC2, PAQR9, LMTK3, P3H3, CYTL1, RAPGEF5, SLC16A4, KCNC2, BNC1, WNT10B, PASK, TLCD4, PTPRH, FYCO1, MYL12A, PRG2, PTPRN2, DUSP8, FNBP1L, FGF19, RPL12, STX1A, KIAA1958, PTGER4, SLC29A1, FLRT2, SLC26A2, KLHL30, HOXA11, DCAF6, CELSR3, GBP5, ATG9B, CAMSAP3, TNNI3, SRCIN1, SYNGR2, PHYHIP, C12orf42, DDAH1, JPH1, BIN1, EDNRA, RASA4, H1-6, AFAP1L2, PHETA2, TUB, PDK4, MMP13, COLGALT2, CHODL, HSPG2, BTNL9, PITPNM3, TPM1, AKR1B1, CD44, FAM169A, XPR1, FRMD4A, ENC1, ADSL, PKLR, NETO2, CAVIN1, DTX4, IFRD2, CREB3L1, CCDC184, HNF4A, SCN1A, SERTM1, ABI3BP, CRISPLD2, GCNT2, TMEM196, GORASP2, NECAB3, TNFAIP8, ARNT2, LBH, RREB1, AHR, ZNF804A, FIGN, FCGRT, JARID2, CTNND2, SCN8A, CHRNB2, FAT3, PRND, SOX5, OMD, NRGN, TAFA2, SDC4, GPR21, SOCS2, C3orf52, PAQR3, CYB5R1, SLC17A6, MRC2, SHANK1, TGFBR2, DLGAP1, AKR1C3, LRP8, LOXL1, SNAP23, YBX3, LAMB1, COL1A2, HK1, KIF16B, CHD5, CD2, FKBP7, PAH, CCNG2, LAMA2, ATP8A2, DIRAS3, TFF2, NEK3, PCP4L1, NPC1, GRIP1, PSMD5, ARHGAP10, CAMK1D, ZNF536, RAB3B, CTNNA1, PLIN2, ENPP2, THBD, BMP5, TNS3, LRRN3, QPCT, FGF5, DLL3, RPL22L1, CHAT, ALDH1A3, KHDRBS2, PRDX2, FHDC1, SH3RF2, CDKN1C, OGN, RRBP1, RTN1, GPR139, KIF1C, PRPH, ZNF667, CLVS2, PLAC9, CACNA1E, GALNS, DISP2, TPD52L1, PFKFB4, PARP9, RUNDC3A, SNX10, CAMKV, ANGPTL2, SEMA7A, VANGL2, COL24A1, RAD51, UTS2B, CYP46A1, CTSK, BAG2, DLGAP2, NEUROG2, JAM3, IQGAP2, RFPL1, FBXO40, GLS2, GRIA2, BNC2, SCN3A, GPM6A, ATP8A1, ADAMTS17, RASGEF1B, RAB3C, ARPP21, GSX2, SLC12A8, BRSK2, ST18, ADAMTS12, SYT7, ZDHHC22, JPH3, ANGPTL4, SLC16A9, SRPX, GLB1L2, GRN, SEC11A, PKIA, KCNC1, SYNJ1, BRSK1, CDHR3, SLC45A4, WSB1, SLC43A2, DLG4, CDCP1, CMIP, PRTFDC1, NSG1, SNCB, INSL5, PALMD, EFR3B, B4GALT1, RBP1, ASS1, PAFAH1B3, CHST8, PCDH17, MYLIP, MYF6, AGXT, RIMS1, ADAMTS5, MRAP2, MUSTN1, P3H1, GALNT9, FRMD6, MAPK11, BARX1, ATP2B2, IMPDH2, KCNJ4, HTR1E, SGCD, TMC4, COTL1, TRPV4, NLK, KATNAL1, EEF1D, PXYLP1, DKK2, RCN3, FGF11, NFASC, CACNG2, ALDH1B1, HOOK1, ITIH5, LAMC1, SRRM4, ARK2C, OLFML3, MLXIPL, CD63, PARVA, ENKUR, SCRT1, RASSF7, GPR137C, FBXO41, CLDN3, PTPRS, ADAMTS1, CDH6, CTSA, DOK4, SYT4, RNF141, TARS1, FAM219A, FRMD3, BICC1, TTBK1, PXN, UNC13A, NREP, MYLK2, MUSK, NELL2, BSN, RTN3, NAV3, TARBP1, TRPS1, CSE1L, NIBAN1, PRDX1, SHC3, EGF, DLK1, MAPT, CCDC136, DNER, ETS1, HAPLN3, ENPP1, LRRTM2, KRTAP5-1, NEUROD1, HPCAL4, GNG4, FGFR4, MT1X, GNG7, TMEFF1, SLC15A2, CNNM1, ELAPOR1, TMEM121B, PAX5, UTRN, PTK7, HPCA, CELSR2, B3GALNT1, MAGI2, ANO6, GREM2, SEMA4A, SEMA4G, DOCK4, AKAP12, GREM1, CD164, LRRC39, S1PR1, PPP1R14A, ANXA6, MCOLN3, RELL2, ALDOC, ARHGDIA, PAK6, COPZ1, MSRB3, REM2, NAV2, CRB1, DOP1B, STOX2, CDK5R1, TWIST1, SYNDIG1L, CFHR3, FGF14, EIF2S1, FAM131B, SLC27A2, LHFPL2, FKBP10, APBA1, NQO1, SAMD11, GPR22, IKZF2, TMEM8B, ERBB2, ITPR1, RALYL, RGS4, B3GNT4, HGF, FZD3, KRTAP5-2, CDH22, SYNGR3, TMTC1, CACNA1A, ITGB1, HAS1, YPEL4, PITX2, CFB, L1TD1, DAB2, H6PD, DUSP5, AQP1, STAG3, GJA5, IRX1, RCOR2, AGR3, SYN3, KCNK15, CDHR2, TMOD2, MYO5A, NRXN1, NKAIN1, MFNG, LRRN4CL, WNT11, ARHGAP6, EFEMP2, APC2, GSTT2, SSTR2, CYTIP, ST8SIA1, ATP1B1, ADGRA2, SDC2, LMNA, PLSCR4, HAPLN2, SAMD9L, FAM174B, AXL, RECK, CCNE2, MORN4, CRHBP, WWTR1, HAS2, KAZALD1, DQX1, LHFPL6, NOVA1, TMEM100, SIX1, COL11A1, KCNJ9, SLC16A14, ASCL1, HDAC5, TMEM26, VAMP2, MSX1, PTGIS, LPCAT3, SH2D3C, EPS8L1, PDIK1L, GABRB3, STK38, THBS1, CREB3L2, MXD1, KIF5A, ALDH5A1, CRMP1, SH2D7, DEFB1, SVOP, DDX25, HHIPL1, UROD, PPM1E, TSPOAP1, SLC7A2, KCNH6, LMO1, C1R, TRIM63, PYCR1, CXADR, SYNJ2, THBS3, CALY, MACIR, PAIP2B, F2RL2, MAN1A1, RIOX2, CCNA1, TEAD4, CXCL12, DUOX2, RFLNB, POU2F2, S100A11, CCDC8, SEC14L5, RBCK1, SLC22A3, AGTPBP1, TLCD3B, NPAS3, CACNA1I, SAPCD2, EPS8L2, LDB3, SETD7, AHCY, NPVF, FABP3, PAQR5, BACH2, CSDC2, ST8SIA2, ADAMTS9, GALP, SAMD10, CALB1, ANXA2, SCN2A, INPP4B, SELENBP1, GSTO1, RNF125, MAML3, POU3F3, EDN1, ACVR2B, RNF152, TET1, ATRNL1, CHRNA4, GRB7, CTNNA2, CPZ, ZNF558, RND2, CCL20, ANKRD46, LHX8, CELF3, FABP6, CREG2, HTR5A, MARK1, EIF3E, ABCA3, TFR2, INSM2, GFUS, DUSP26, MT1F, KCNS3, GCA, RSPO1, GOLGA7B, MTCL3, CNIH2, GSTT1, FIBCD1, CNKSR3, MYF5, PLEK2, CHRNA2, STAG1, ATP8B3, RAB11FIP4, PCDH9, CLEC2L, CHRD, PRKCG, LGALS1, H2BC12, LRRC2, LHX1, DHRS13, CEND1, TRIP6, DDR2, TMEM182, STMN4, SLC1A2, FRMD5, INPPL1, LMTK1, PGF, CYP1B1, LINGO3, PRR5-ARHGAP8, CLASP2, TMEM39A, E2F8, SULT4A1, CELF4, TMEM109, IL1R1, CBLN4, KREMEN1, GGTA1, CHSY1, PLCH1, TSHZ3, RNF186, SLC7A14, PCLO, NR3C2, MEF2A, MAST1, SESTD1, SLC24A2, GLYATL1, SYT16, TEAD2, ATP6V1G2, CDC42BPG, USH1G, STMN2, MT2A, TRIM54, MYC, TBC1D8, CITED2, UBL3, JAK3, CA9, CAMK2N2, STMN3, LHFPL4, GIPR, DNAJC21, PFKP, MAT1A, EMILIN3, MEGF10, FJX1, SLC6A15, GRIK5, MPP2, RPS7, FRY, GAS1, PLA2G2A, HMGCS1, CRYBG3, CYRIA, PALM2AKAP2, CKMT1B, NEDD9, SORBS2, GOLT1A, SLC25A24, NMNAT2, POPDC1, MAPK8IP2, CASP7, ELN, ANPEP, TBC1D2B, DENND2A, LSP1, SLC1A6, CAMTA1, KIF3C, DCLK2, LRRC26, HDAC9, GAP43, PTPRG, DGKI, AKAP6, HIPK3, DPP10, KSR2, DIRAS1, SYBU, ERO1A, LMO3, GPNMB, KLHDC8A, ABCB1, BMERB1, COL16A1, TRIM62, RBM24, PAK5, SOX4, TMEM214, KLHL41, ARFGEF3, MFAP2, TAGLN3, SOX11, PFN1, TRIM38, ANTXR1, MAP1B, CACNB1, UNC79, ATP1A2, EFNB2, SOSTDC1, MGAT5, RNFT2, NTNG1, KANK2, TNFAIP6, PDZD7, ORM1, HKDC1, ADAMTS14, PGBD5, SLC32A1, P3H2, PACSIN3, COLEC12, COL6A3, PDK1, COL12A1, TJP3, ITGA5, ELMO1, ZNF471, PAX9, RIN3, CCDC88C, MT3, TBX3, ERF, KCNB2, PLAU, PEA15, CALHM5, CADM3, KANK4, ZBTB16, ZNF540, TGFBR3, AVP, MALL, PSMB1, C2orf80, APBB2, POGLUT3, SLC2A3, NXPH3, ZSWIM5, GLT8D2, LRRN1, SPMIP5, SCG3, EIF3F, GFOD1, ARHGAP21, GNG2, RARG, RPLP0, TRH, GXYLT2, RUSC2, NDRG4, MKRN3, DCN, ITPRIPL2, SGIP1, KLHL21, SYT5, AMPH, TBX1, CCDC88B, ADAM11, GRAP, SPTBN2, FAM120A, INA, FBXL7, ADGRG1, BAIAP3, B3GALT2, CHML, CRHR2, GPR158, SCNN1A, SLC8A1, SFN, SLC6A3, CARMIL3, PDE7B, LRTM1, SH3D19, GDAP1L1, PEX5L, ANXA1, CACNG4, ECEL1, PNMA2, SMAP2, NYAP1, ARL4C, MYO6, MCU, CORO1A, ASRGL1, XRCC5, SLC22A23, GNG8, LPAR2, SH3PXD2A, DENND11, ADAP1, GRIN1, PGA5, CNTN1, GPR160, PPFIBP1, CPVL, MVP, OPCML, ITGA11, CTDSPL, NGEF, DSE, RAB3IP, PRRX1, NHLH2, NCAM1, EVL, WHRN, IL4R, DAAM2, KISS1R, ATP9A, OLFML2B, FBN2, TP53, TPPP, HADHA, RFX3, BICDL1, B4GALNT3, TMEM74, SLC7A11, FBXL16, SEZ6L, VGLL3, SLC12A5, MSTN, AGMO, ATF5, IL11RA, WDR17, ZYX, RTN4, AMIGO1, LRRC14B, NCOA7, ARHGDIG, FLVCR2, SLAIN1, CCDC69, CDHR1, PSD, HLX, MYCBP, ADRB2, CARNS1, CASP12, COMT, WWC1, ACTN4, ATAT1, NEU4, ADGRG6, CAP2, ADM2, CD34, FOXF1, MMP24, DTX1, FAM114A1, PODXL2, SLC8A2, GRIN2D, ZNF469, CYP2S1, YAP1, EYA1, SLC7A7, MTMR7, CHRNA3, FOSL2, DNAJB5, CHRNA6, SPP1, DNM1L, SULF2, MET, GPRIN1, NID1, STK32B, MMP14, PDGFRL, MAP2, HHATL, FAM163B, ADAP2, IRX2, PGK1, PPP2R2C, VTCN1, ADGRB3, AJUBA, THSD7A, NEU1, TOX2, MME, MFAP4, LUM, PLAGL1, COL14A1, FLNC, GRIA1, PDE2A, HCN4, EFEMP1, COL3A1, PRDX3, KIFC2, SERTAD3, HSPB1, KLF5, NCOA1, MGAT5B, GDPD5, VEPH1, COL1A1, TRAM2, MAMSTR, GPRIN2, SNCA, ANKRD29, INSM1, PENK, EMILIN1, BHLHE40, RERG, BAIAP2L1, PSMC3, RIMKLA, EFHD2, SLC25A5, HPCAL1, PTPN5, FRRS1, FLRT1, H1-1, FBLN2, EXO1, FBN1, FAM43A, SLC60A1, SERPINA3, GLB1, ANXA11, ID3, SORL1, STXBP1, CAST, DCTN1, CLDN19, HYCC2, PGM2L1, KLHL1, IRS2, DUSP1, ABRA, THY1, RPE65, SLC2A4RG, GPD1L, CENPV, ARHGAP24, CA12, ONECUT2, CRYAB, FRZB, BDKRB2, FOXC1, FN1, AHNAK, ELAVL2, NPTX2, NPNT, RASD2, FGF10, BHLHE23, CMKLR1, CAMK2B, P4HA3, CUX2, ONECUT1, EPB41L1, BMP2, WNT7B, ZCCHC24, RTN2, AP3B1, HOXA13, KIF21B, RND1, MYEF2, LOXL2, KCNQ3, PSMB7, SCAMP5, IGF2R, MOCOS, CNTNAP5, RIC3, VDR, NALF1, LDLRAP1, PDLIM4, SNX9, HCN3, ZFR2, XIRP1, DRD1, SCRT2, GAD1, H1-3, F11R, LPAR1, DMPK, HOXD13, SLC4A8, PACRG, DRD2, SPTBN4, ENO2, CALCRL, CD200, MIF, ELAVL4, TNS2, DPT, PDE4A, ASIC1, SRGAP3, CDC25B, RSPH9, SLC9A9, KCNH8, PXDN, MAGI1, PRRT2, FGF7, EMILIN2, KCTD12, TUBB6, CPNE9, MAP3K9, IGFBPL1, ARHGAP8, POU3F1, CDKL2, VSX2, ELOVL2, SKIDA1, MAP3K10, LIFR, CNTFR, MAP6, PTGFR, DUOX1, B3GAT1, XKR7, COL5A3, GNG3, COL25A1, GRIN2B, RASSF4, PARK7, MSI1, VSTM4, PPP1R27, AKAP5, KCNH4, MYL6, AZGP1, TRIM24, CEBPA, ELFN2, S100A8, DCK, CSPG5, NPTX1, PTPRZ1, DPF1, IGSF9, LIPA, ARHGEF2, TMEM64, PTPRN, SPRING1, KIAA0408, NEFM, GPR88, DDC, UGDH, RAB26, RAD52, PRLR, NTM, GNAO1, EIF4E1B, ASB4, SYT1, SLC35F1, MATCAP1, ABCA8, PEDS1, NOS3, EPHB4, CLTA, TCF15, WDR47, TCEA3, SVIL, ESYT1, NECAB2, HTRA1, TRIM71, KIF5C, VEGFA, PPP2R2B, CAMK4, MYOF, ATP1B2, TBX15, STMN1, SFRP2, MGAT4A, COL6A6, CCSAP, CSF1, KCTD16, LGI1, CYBRD1, GMDS, OSTC, MLLT11, CDH9, KLF2, ADCY7, COL23A1, LCOR, RUNDC3B, DNM3, KRT18, SEC11C, SPIRE2, EFNB1, MFAP5, NSG2, DAAM1, ARSJ, GPC2, CFL1, MYL7, KCNK12, ABAT, PLCD4, KLHL38, GRIP2, CORO2B, CELF6, DLL1, WNT5A, ANKRD45, SPON1, CDC42EP2, EDA, C1QL4, UNC5A, MYO1C, TRIM2, SPATS2L, DLGAP3, TRIB2, HID1, OLFM1, ACOT7, ANKS1B, SPATA13, OLFML1, EYA4, AGAP2, RASD1, GPX8, COL6A2, SYT11, PCDHB1, RHBDL3, PDLIM3, PLCH2, LMNTD2, MAPK10, COL5A2, LYPD6, TMEM130, SERPINH1, GAD2, ATOH7, ACTL6B, SLC17A7, FUT3, CSPG4, NALCN, S1PR2, CTSH, SOX1, KCNIP3, DPYSL3, SPRR3, VCAN, SLITRK1, ME3, SCGB3A1, NEK9, PRKCZ, CUBN, FURIN, CARM1, SLIT1, CPLX1, EPHB1, LRATD1, SLC18A3, PDGFD, PPP1R14C, HMCN1, SMOC2, CCDC3, RPS6KL1
